Paper: PMC9226340
Source: Rummagene, which extracts columns of genes from supplementary tables. Genes are given as human symbols even where the study used another organism, and not in the table's order.

Column: DataSheet_1.docx-4-Cytokines
Caption: Macrophages are activated, polarized, and subsequently secreted various cytokines ( **Supplementary Table S1**)  Click here for additional data file
Genes (5): EPO, FGF2, MMP2, MMP9, VEGFA
